Source: Rummagene, which extracts columns of genes from supplementary tables. Genes are given as human symbols even where the study used another organism, and not in the table's order.

Genes (28): ATXN2L CD209 CD36 CNOT12 COQ10A FGFR3 FGFRL1 FRG2C HRAS KDM3A KRAS KRTAP10-1 MUC4 MUC6 NEFH NOTCH2 PCDH11X PIK3CA PLXNA1 RALGAPA1 RXRA SENP6 TCF7L2 TMPRSS13 TP53 ZBTB17 ZNF233 ZNF83
Column: 12864_2016_2727_MOESM8_ESM.xlsx-Bladder-Gene

Genes (43): ACTR3B AKR1C2 ANK2 ASPM BRAF CDC42BPA CDKL5 CHEK2 COBL CTNNB1 EGFR EPHA5 ERC2 FGFR1 FKBP9 H3-3A HIF1A IDH1 IDH2 IRS4 ITGAV KLF4 KPNA2 KTN1 MAP3K6 MAX NBPF10 NCOA6 PARD3B PARG PIK3C2B PIK3CA POTEM RGPD8 RPSA2 SMAD4 SOX11 SYNPO2 TBK1 THAP3 TP53 ZNF429 ZNF814
Column: 12864_2016_2727_MOESM8_ESM.xlsx-Brain-Gene

Genes (20): AKT1 BCL6B BTNL8 DDX11 GOLGA6L2 HSPD1 KCNN3 KRAS MAGI1 MAP3K4 NCOA3 NCOR2 NR1H2 PIK3CA RBMX SF3B1 SKIDA1 TBP TP53 USP36
Column: 12864_2016_2727_MOESM8_ESM.xlsx-Breast-Gene

Genes (215): ABCA7 ABCF1 ACTR5 ADAD2 ADAM22 ADAM29 ALDH2 ALOX12 ANKRD30A ANTXR2 ANXA2 APC ARHGAP5 ARHGEF33 ATM ATR ATXN7 BAX BCAS4 BCL9L BIRC6 BMPR1A BMPR2 BRAF BRAT1 BRCA2 CACNA1H CAPN15 CASP5 CCDC43 CCSER1 CD3G CD8B CDC42BPA CDKN2D CEBPB CHEK2 CHML CLK4 CLOCK CSNK1D CSNK1E CYP21A2 D2HGDH DDHD1 DDX4 DEFB126 DLC1 DNAH3 DNTTIP1 DOCK3 DOT1L DSC2 DSG4 DSPP EBPL EEF1D ERI1 ERICH6B ESRP1 ETHE1 ETNK2 FADS3 FBXW7 FEZ2 FGFR1 GLTPD2 GOT1L1 GPHB5 GPRIN2 GRID2IP GRIK2 GSX1 GTPBP3 HACD1 HAP1 HASPIN HCLS1 HECW1 HLA-DQA1 HSD17B1 HSPA12B IDH3A IFI27 IFITM3 IGF2R INAVA INTS6L IRF5 JPH4 KDM5A KIF17 KIF25 KLF14 KLHL30 KMT2C KNDC1 KRAS KRT4 KRTAP4-3 KRTAP9-1 KSR1 LATS2 LIG1 LMAN1 LMTK1 LRRIQ1 MAGEB2 MAML2 MAPK9 MEGF11 MINAR1 MRE11 MSH3 MTX1 MUC2 MUC4 MUC6 MYOM1 NEFH NFATC3 NFKB2 NIN NIPBL NOTCH3 NRAS NTSR2 NUGGC OBSCN OPRD1 OR5K4 OR6C76 ORAI1 PANX2 PCDHA7 PCDHGC3 PCSK5 PDXDC1 PHF2 PIK3CA PKD1L2 PKDCC PLEC POLE PPP2R3B PRRT4 PRSS36 PTPRD PURB RAPGEF6 RASA2 RASSF5 RBBP8 RBP1 RHPN2 RIC8A RLIM RNF145 SBK2 SCARF2 SCRIB SF1 SLAMF1 SLC39A3 SLC3A2 SMAD4 SNX13 SNX18 SP5 SPHK1 SRPRA STAMBPL1 STARD3NL SVIL TAF1B TBC1D8B TCERG1 TCF15 TEAD2 TFAM THEM6 TMBIM4 TMEM131 TMEM151B TMEM60 TMPRSS13 TNRC6C TP53 TRRAP TTK TTLL11 TTN TVP23A TYSND1 UBR5 UHRF1 USP35 USP36 USP6 VEZT VPS13A VSIG10L WDTC1 ZBTB42 ZDBF2 ZNF233 ZNF365 ZNF516 ZNF518A ZNF696 ZNF717 ZNF814 ZNF837 ZNG1F ZSCAN1
Column: 12864_2016_2727_MOESM8_ESM.xlsx-Colon-Gene

Genes (18): BCOR CTNNB1 FBXW7 FGFR2 GTF2I KRAS MAX OR8I2 PIK3CA PPP2R1A PTEN RGPD3 RSBN1L SPDYE3 TLK2 TMEM106B TP53 VIT
Column: 12864_2016_2727_MOESM8_ESM.xlsx-Endometrium-Gene

Genes (29): ALK ATP2B3 BRD4 CACNA1G CHD4 DDR1 DMBT1 DNM1 DOCK7 ERBB3 ERBIN ESR2 FYB1 HRAS MCMDC2 MLST8 MROH7 NACAD NFASC NUTM2A NUTM2D PIK3CA PTPRD QKI SACK1A SETDB1 SLMAP TP53 TTN
Column: 12864_2016_2727_MOESM8_ESM.xlsx-Head_Neck-Gene

Genes (63): ABCA6 ADAMTS10 AHNAK APOBEC3H ARHGEF5 C22orf31 CCKBR CDH5 CENPH CHEK2 COL5A3 CUZD1 F2RL2 FCRLA GBP6 GCNT2 GNLY GOLGA6L10 GPR158 IL34 KIF6 LILRB3 LRRK2 MCCC2 MCMDC2 MED13 MLLT3 N4BP2 NIPBL NUP155 OPRK1 OR11H4 OR2B11 PIP4K2A POTEB PREX2 PSKH2 RFX3 RNF213 RPL8 RPS12 RPS9 RYBP SCYL2 SEMA5B SERPINA10 SH3GL1 SLC11A2 SLC2A5 SLC36A2 SRBD1 SRGAP3 TLK2 TUBA3E UBA7 UBE3C UBE4A UPF3A UTP25 XPNPEP1 ZNF462 ZNF605 ZNF776
Column: 12864_2016_2727_MOESM8_ESM.xlsx-Kidney-Gene

Genes (28): ACO1 AGAP3 AUTS2 CACNA1C CACNA1G CFLAR CNOT4 COL6A2 CTNNB1 DACT3 FGFR1 FUBP1 HSPD1 KCNMA1 KIF4A MAGI1 MAPK9 MBD1 NPM1 PCDH11X PIK3CA SEC16A TMEM50B TMPRSS13 TP53 TTN YEATS2 ZNF208
Column: 12864_2016_2727_MOESM8_ESM.xlsx-Liver-Gene

Genes (14): ATXN3 CD6 CHEK2 DSPP EGFR KRAS KRT2 MUC6 PIK3CA PNKP RPSA2 TP53 U2AF1 ZNF814
Column: 12864_2016_2727_MOESM8_ESM.xlsx-Lung-Gene

Genes (60): ACSM3 AKIRIN2 AKT3 ALPP ANGPTL4 AP4B1 BRAF CALR CCND1 CD79B CLCN2 CNDP1 CXCL10 DCTN2 DNMT3A EIF3D EIF4G1 EZH2 FLT3 GRN HLA-DRB1 IDH1 IDH2 JAK2 KRAS MICAL2 MPL MUC6 MYD88 NEDD9 NEFH NIT1 NOTCH1 NPM1 NPR2 NRAS NSMAF ORM1 P4HA1 PARP4 PEX6 PFKFB3 PKD1L2 PLIN4 PSME2 PSRC1 PYGM RECQL4 RPE65 RPS16 SF3B1 SH3BP1 TP53 TSPOAP1 TUBA1B U2AF1 USP3 XPO1 ZNF217 ZNF98
Column: 12864_2016_2727_MOESM8_ESM.xlsx-Myeloid-Gene

Genes (43): ABL1 ANKRD36C ARFIP1 BAHD1 BEND5 CDSN CEP152 CHEK2 CHRNA5 CLASP1 CNGA2 CYFIP2 DDX23 DHX8 FCAMR FUBP1 GARRE1 HHLA2 KLK2 KRAS LRRC34 LRRIQ4 MYCBP2 MYOF NFXL1 NOXA1 PEAR1 PKD1L2 PLEKHG6 POLDIP3 POLR1C PREX1 PTGER3 SCUBE3 SI SIK2 TP53 WDR37 ZBBX ZFR2 ZNF112 ZNF510 ZYG11A
Column: 12864_2016_2727_MOESM8_ESM.xlsx-Ovarian-Gene

Genes (23): ADRA1A ATP2B3 BMPR1A CACNA1C ERBIN GALR3 GNAS GRIA4 IFT43 KLKB1 KRAS MSL2 NTM NTNG1 PCSK5 PRKCB SF3B1 SHPRH SLC26A5 SLC8A3 TP53 TTN USP20
Column: 12864_2016_2727_MOESM8_ESM.xlsx-Pancreas-Gene

Genes (10): MCMDC2 MED12 NBPF10 NCOA6 NIBAN3 RGPD8 SPOP SYT16 ZDHHC11 ZNF91
Column: 12864_2016_2727_MOESM8_ESM.xlsx-Prostate-Gene

Genes (15): BRAF CTAGE1 DDX11 DTNA IDH1 KNSTRN LEPR NLRP1 NRAS PCDHGA1 RAC1 RGPD8 RGS7 TP53 TRRAP
Column: 12864_2016_2727_MOESM8_ESM.xlsx-Skin-Gene

Genes (7): CNBD1 ERBB3 KRAS PGM5 PIK3CA RIMS2 TP53
Column: 12864_2016_2727_MOESM8_ESM.xlsx-Stomach-Gene

Genes (24): ADRA1A BRAF CACNA1A CLIP1 DIDO1 FBXW10 GOLGA8B HAVCR1 HRAS KMT2C KREMEN1 MAML3 MUC16 MUC6 NEFH NOTCH1 NRAS OBSCN PI4KA RAB11FIP3 RGPD8 SCN5A TMPRSS13 ZNG1F
Column: 12864_2016_2727_MOESM8_ESM.xlsx-Thyroid-Gene

Paper: PMC4928158
